Gene lists read by software from the paper's tables and supplementary files (Rummagene). Names were converted to human gene symbols, whatever the organism studied; row order is not kept.

Genes (115): ADGRG3 AFAP1L1 ATXN2 B2M BNC1 BRSK2 BRWD3 BST2 C5 C8orf33 CALY CCDC121 CCDC91 CCL25 CCL7 CD5 CD83 CDCA2 CDK2AP2 CDKL5 CEACAM21 CEACAM3 CEP295NL CFC1 CLEC6A CLEC7A CST7 CTNNA2 CUL4B DCDC2B DCLK3 DNAJC10 DUS1L DZANK1 EP400 EPB41L5 EVI2B EXPH5 FABP1 FAM228A FCER2 FCRL1 FHIP1B FOLH1 GDF15 GDPD1 GJA8 GUCA1A HEBP1 HIVEP3 HLA-E HLF IFNAR2 LCA5L LGALS3 LGALS4 LILRA2 LTBP3 MEFV MIB2 MMP8 MMP9 MSX2 MYH15 NANOG NCR1 NUDT10 NYAP1 OLFM4 OSM PCMTD2 PILRA PILRB PITHD1 POF1B POLDIP3 POLR3F PPP1R3B PRKAR1B PRTN3 PRUNE2 PTTG2 RBP2 RCSD1 RELB REN RPRD1A RUVBL1 SDR16C5 SEPTIN3 SERPINA5 SETBP1 SGK1 SHOX SLAMF1 SOX13 SPRING1 SSC4D SSUH2 STC1 TBX2 TCHP TEX12 TMPRSS4 TNFRSF1A TNFSF11 UHRF2 VSTM1 VSTM4 YBX2 YJU2B ZBTB7B ZNF282 ZNF75A ZSCAN21
Column: ADVS-13-e08383-s001.docx-0-Protein

Genes (8): DCC DPP10 HTR2C PMCH RSPO3 TCF7L2 TTR UNC5D
Column: ADVS-13-e08383-s001.docx-2-gene_name

Genes (5): CSMD1 HES5 KCNMB2 PKIB TSHZ2
Column: ADVS-13-e08383-s001.docx-3-gene_name

Genes (18): CNTN5 CRABP1 EDIL3 ERBB4 H4C3 HECW1 KLHL13 LRRC75A NLGN1 PBX3 SLC4A7 SSR2 TAC1 TCF7L2 TENM3 TTR UBE2C WLS
Column: ADVS-13-e08383-s001.docx-5-gene_name

Genes (19): ATCAY BCAN GPC5 HSPA6 HTR2C IGFBP5 LHFPL3 LINGO2 LMO4 PMCH PRR16 RAB21 SLIT2 SORCS3 SPARCL1 SYT11 TEX14 TTR ZFYVE16
Column: ADVS-13-e08383-s001.docx-6-gene_name

Genes (10): ANKS1B CCSER1 HES5 IL1RAPL1 KAZN KCNH7 LRRC75A NMB PTPRD RBFOX1
Column: ADVS-13-e08383-s001.docx-7-gene_name

Genes (6): CCN2 CHL1 GULP1 HTR2C PMCH TTR
Column: ADVS-13-e08383-s001.docx-8-gene_name

Paper: PMC12822433
